Source: Rummagene, which extracts columns of genes from supplementary tables. Genes are given as human symbols even where the study used another organism, and not in the table's order.

Genes (7): CSMD3, FANCE, IDH2, KMT2C, MLLT3, THADA, TP73
Column: 13256_2025_Article_5203.nxml-Table_1-Gene

Paper: PMC11984052
